Gene lists read by software from the paper's tables and supplementary files (Rummagene). Names were converted to human gene symbols, whatever the organism studied; row order is not kept.

Genes (23): MFAP5, IL6, POSTN, IL10, CCR6, CD276, IL13, CXCL13, PECAM1, VSIR, CXCR5, BRD4, PTPRC, VTCN1, ICOS, CD47, CD4, VEGFA, LCK, CD33, IL15, CD44, IL7
Column: v1.xml-Table_1-TARGET

Paper: PMC13792025
